Gene lists read by software from the paper's tables and supplementary files (Rummagene). Names were converted to human gene symbols, whatever the organism studied; row order is not kept.

Genes (413): A4GNT, ADAMTS14, ADIRF, AIF1L, AJAP1, AKNAD1, ALDOC, ALYREF, ANKDD1B, ANKRD45, AP1M2, AP2S1, APOO, AQP3, ARL6IP1, ATP1B1, ATP5F1B, ATP5F1C, ATP5MC2, ATP5ME, ATP5MK, ATP5PD, ATP5PF, ATP6V0E1, ATP6V0E2, AZGP1, BARX2, BCAP31, BEX2, BEX5, BLID, BRK1, BSG, BST2, CALCR, CANX, CCDC107, CCDC47, CCN4, CCNB1, CCT5, CD9, CDH1, CDH8, CENPQ, CFL1, CHCHD10, CHCHD2, CHMP4C, CHRNA10, CITED1, CKB, CKMT1A, CKS1B, CKS2, CLDN14, CLSTN2, CLVS1, CMBL, CMTM8, CNFN, COL24A1, COMMD3-BMI1, COX5A, COX5B, COX6A1, COX6B1, COX8A, CRABP2, CRTAC1, CSMD2, CTSV, CUTA, CYP26C1, DBI, DCLK2, DCXR, DEMA1, DGKI, DNAAF1, DNAJC8, DPM1, DSP, DSTN, DZIP1L, EAPP, ECHS1, EEF1B2, EIF3K, EIF4EBP1, EIF5A, ENHO, ENO1, ENPP5, EPCAM, EPHX1, ERH, ERICH2, FAIM2, FAM217A, FAT3, FAU, FBL, FGF14, FHAD1, FKBP1A, FOXD4L5, FSD2, FSIP1, FUNDC1, G6PD, GABARAP, GAPDH, GGH, GGT6, GLIS1, GLO1, GOLGA6L4, GPC3, GPR151, GPR37L1, GPX4, GRM5, GRM6, H1-2, H1-3, H1-4, H1-5, H2AC13, H2AC15, H2AC17, H2AC19, H2AC20, H2AC21, H2AC6, H2AC7, H2AC8, H2AZ1, H2BC12, H2BC12L, H2BC13, H2BC17, H2BC18, H2BC21, H2BC5, H3-3B, H3C10, H3C2, H3C3, H4C2, H4C3, H4C4, H4C5, H4C8, HADH, HCAR1, HECW1, HIGD1A, HIGD2A, HIPK4, HMGB2, HMGN5, HMMR, HNRNPAB, HOXA2, HOXB6, HOXC5, HOXD4, HSD17B10, HSP90AA1, HSP90AB1, HSP90B1, HSPA1A, HSPA5, HSPA9, HSPD1, HSPE1, HTATSF1, IGF1R, IL6, ILF2, INSM2, ISOC1, ITGA11, JUND, KCND2, KCNK3, KDM4E, KIF26B, KPNA2, KRTAP5-10, KRTAP5-9, LAGE3, LAPTM4B, LCN2, LDHB, LMAN2, LOXHD1, LRRC71, LRTM3, LSM2, LUC7L2, MATN2, MED1, MED30, METTL21C, MFSD2B, MIEN1, MLF1, MPPED1, MRPL12, MRPL15, MRPL24, MRPL33, MRPL51, MRPL54, MRPS35, MT1A, MT1F, MT1X, MYBPC3, MYH13, MYL12B, MYO1H, NDUFA1, NDUFA12, NDUFA2, NDUFA7, NDUFA8, NDUFAB1, NDUFB11, NDUFB3, NDUFB4, NDUFB7, NDUFB9, NDUFS5, NDUFS6, NHERF1, NHP2, NKX3-2, NKX6-2, NOP10, NPM1, NQO1, NSDHL, NTNG2, OPN1SW, OR51M1, OR52I1, ORMDL3, OST4, PAFAH1B3, PAPOLB, PARK7, PCDHAC1, PCDHB16, PCDHB8, PCNA, PDCL3, PEBP1, PEX7, PFDN2, PHB1, PHGDH, PHOX2A, PIR, PLA2G2A, PLAAT1, PLG, PLP2, PLS1, PODNL1, PODXL2, POLR2I, POLR2K, POMP, PPP1R1B, PPP2R1A, PRDX1, PRDX2, PRELID1, PSCA, PSMB3, PSMD3, PSMD8, PTMS, PTPRK, PTTG1, QRFP, RAB7A, RACGAP1, RAD51AP1, RAD51AP2, RAD9B, RASD1, RCVRN, RFX8, RHOB, RMI2, RNF5, ROMO1, RPA2, RPL11, RPL19, RPL21, RPL23, RPL23A, RPL24, RPL26, RPL26L1, RPL27, RPL30, RPL36AL, RPL38, RPL39, RPL39L, RPL7, RPL8, RPN2, RPS10, RPS11, RPS2, RPS20, RPS21, RPS25, RPS27A, RPS28, RPS4X, RRM1, RTL1, S100A11, S100A6, S100A9, SALL1, SALL4, SCIN, SEMA3E, SEPHS2, SEZ6L2, SFTPB, SGIP1, SLC10A1, SLC12A2, SLC12A5, SLC25A5, SLC6A4, SMC2, SMLR1, SMS, SNRPD2, SOD1, SPATA1, SPATA17, SPINT2, SPR, SSB, ST18, STMN1, STRA6, SUGCT, SYCE3, SYNM, TAS2R42, TBCA, TDRD1, TDRD9, TENM4, TGM4, THOC3, TIMP1, TINAGL1, TK1, TM6SF2, TMA7, TMBIM6, TMED9, TMEM38A, TMEM92, TOMM6, TOMM7, TPD52, TPPP3, TSR2, TTC16, TTLL9, TUBB1, TXN, TXNRD1, UBA52, UBB, UBE2C, UBE2T, UBL5, UCHL3, UQCR10, UQCRB, UQCRFS1, UQCRH, URI1, USH2A, USP17L7, UXT, VAMP8, VDAC1, VSIG8, ZG16B, ZNF239, ZNF334, ZNF454, ZNF559-ZNF177, ZNF582, ZNF667, ZNF860
Column: ccr-21-3189_supplementary_tables_ts1-9_suppts1-9.xlsx-Table_S7-Table_S7_RNA_gene_expression_matrix_of_significantly_differentiated_expressed_genes
Caption: Click here for additional data file

Paper: PMC7613305
